Paper: PMC10809630
Source: Rummagene, which extracts columns of genes from supplementary tables. Genes are given as human symbols even where the study used another organism, and not in the table's order.

Column: 13018_2023_Article_4496.nxml-Table_1-Gene
Genes (5): GAPDH, ACAN, MMP3, MMP13, MMP14
